Paper: PMC8745723
Gene lists read by software from the paper's tables and supplementary files (Rummagene). Names were converted to human gene symbols, whatever the organism studied; row order is not kept.

Column: jcm-11-00016.nxml--Gene
Caption: **Table 5**  Genetic variants in childhood glaucoma patientsCYP1B1CY1B1TEKSOX11FOXC1GJA8LTBP2CRYBB3FYCO1CHRDL1
Genes (9): LTBP2, CRYBB3, FOXC1, CYP1B1, TEK, SOX11, GJA8, CHRDL1, FYCO1
